Source: Rummagene, which extracts columns of genes from supplementary tables. Genes are given as human symbols even where the study used another organism, and not in the table's order.

Genes (28): HLA-A, APOB, ITIH1, C9, WDR1, C4BPA, TRAPPC10, GAPDH, PKM, LOC102723407, MSN, C4A, ARHGDIB, H2BC12, LDHA, TUBA1B, C1S, HSP90AA1, PROS1, PLG, C7, HSP90AB1, CFH, F2, ACTC1, ITIH2, CORO1A, RNF10
Column: 12015_2025_Article_11015.nxml-Table_1-Gene_Symbol

Genes (5): GAPDH, SPP1, RUNX2, SP7, TGFB1
Column: 12015_2025_11015_MOESM1_ESM.docx-2-Gene_Symbol

Genes (82): C4A, CD82, RPL35, SPOCK2, TNFRSF8, TXNRD1, HNRNPU, CFH, HNRNPA2B1, HNRNPA1, C4BPA, HSP90AA1, MSN, PROS1, DPYSL2, SELE, C7, FABP5, C9, RPS15A, LOC102723407, CLU, CD3E, TSPAN14, TUBA1B, PKM, PLG, HSP90AB1, PON1, F12, RACK1, FDPS, SERBP1, FCN3, FASN, DPP3, TRAPPC10, PTPRC, RPL15, SERPINB1, EZR, APOB, RPL22, HLA-A, BSG, HSPA4, TRA2B, ACTC1, ITIH2, RPS7, NPM1, PGK1, H2BC12, C1S, ACTN4, ITIH1, WDR1, C4BPB, C8B, ARPC2, C1R, HSP90B1, RBMXL2, RPL28, F2, ARHGDIB, GAPDH, ARPC1B, CORO1A, CLSTN1, LCP1, NUCLEOLIN, XPO1, CAPZA1, C6, RNF10, EEF2, GDI2, SNRNP70, LDHA, H2AX, RPL7A
Column: 12015_2025_11015_MOESM1_ESM.docx-4-Gene_Symbol

Paper: PMC12795956
